Gene lists read by software from the paper's tables and supplementary files (Rummagene). Names were converted to human gene symbols, whatever the organism studied; row order is not kept.

Genes (5): HLA-A, HLA-B, HLA-C, HLA-DQB1, HLA-DRB1
Column: DataSheet_1.docx-4-Unnamed_0
Caption: in Barranquilla. 1749 of the recruited donors, were Colombian nationals ( Figure 1 ; **Supplementary Table 1**)  Click here for additional data file

Paper: PMC9869256
